Paper: PMC8556193
Source: Rummagene, which extracts columns of genes from supplementary tables. Genes are given as human symbols even where the study used another organism, and not in the table's order.

Column: 10555_2020_Article_9953.nxml--Gene
Caption: whole exome sequencing, while others have been found through genome-wide association studies (GWAS) (Table **1**)  Germline variants and the risk of pancreatic cancerSEER USA populationHereditary non-polyposis colorectal cancer (Lynch syndrome) genesATMBRCA2BRCA1PALB2p16/CDKN2APRSS1STK11TP53
Genes (7): BRCA1, STK11, TP53, BRCA2, PRSS1, PALB2, ATM
